Paper: PMC12006016 (part 1 of 2)
Gene lists read by software from the paper's tables and supplementary files (Rummagene). Names were converted to human gene symbols, whatever the organism studied; row order is not kept.

Column: 41435_2025_324_MOESM2_ESM.xlsx-Cluster_A-ENSEMBL
Genes (733): ABHD10, ABLIM3, ACOT1, ACTR1B, ACVR2B, ADA, ADAM23, ADAMTS10, ADAMTS6, ADARB2, ADGRA2, ADGRA3, ADGRL1, ADSL, AEBP1, AFF2, AGER, AIF1, ALG10, ALG10B, ALOX12, ALS2CL, AMT, ANAPC15, ANGPT1, ANKS6, ANO8, AP1M1, AP2S1, APBA3, APBB2, APPL2, AQP10, ARHGAP32, ARHGAP4, ARHGAP42, ARHGAP6, ARHGEF5, ARMC2, ARMH1, ARRDC4, ASAP2, ASIC1, ASXL1, ATAD3C, ATF7IP2, ATG14, ATG9A, ATP6V1G2, ATXN7L2, ATXN7L3B, AUTS2, AXIN2, B9D2, BACC1, BAG4, BARD1, BCL7A, BCL9, BDH2, BEND5, BEX3, BLCAP, BMP3, BMP6, BOD1, BPHL, BSDC1, BTBD3, BYSL, BZW2, C1QTNF6, C1orf198, C20orf96, C22orf39, C3orf52, C5orf24, CA11, CA2, CABIN1, CACHD1, CALCRL, CALD1, CALHM5, CALM3, CAMK1D, CAMK4, CAMSAP2, CAPN5, CARMIL1, CARMIL2, CASTOR2, CAV2, CAVIN2, CCDC191, CCNI, CCS, CD248, CD34, CD37, CD40LG, CD7, CDC42, CDCA7, CDCA7L, CDIP1, CDK6, CELSR2, CENPH, CENPT, CEP112, CEP135, CERS4, CES4A, CFAP20, CHCHD5, CHD3, CHD7, CHI3L2, CHML, CHRM4, CLDN1, CLEC1B, CLIP3, CLMB, CLTB, CLU, CMTM5, CNOT8, CNPPD1, COL6A3, COQ8A, CORO2B, CPXM1, CRIM1, CSGALNACT1, CSGALNACT2, CTDSPL, CTSG, CTTN, CUL9, CWC15, CYB5R3, CYP2C8, CYP2R1, DACH1, DACT1, DAGLB, DAZ2, DCAF4, DCBLD2, DCHS1, DDR1, DDX39A, DDX3Y, DEFA1B, DENR, DGCR6L, DHRS3, DHX35, DIRAS1, DIS3L2, DLG4, DNM3, DNMT3A, DOCK7, DPF3, DPM3, DRC5, DSC2, DTX1, DTX4, DUS3L, DVL2, DZIP3, EAPP, EBF1, EBLN2, EDN1, EEF1B2, EFCAB5, EFHC2, EFNA1, EGF, EIF1AY, ELOB, ELOVL7, EMC8, ENAH, ENKUR, ENPP2, EPB41L2, EPHB6, EPPK1, ERI3, ERVH48-1, ESAM, ESD, ETAA1, EVL, EXO5, EXOSC7, F13A1, FADS3, FAHD2A, FAM117B, FAM13A, FAM156B, FAM174C, FAM53C, FANCC, FAXDC2, FBLN2, FBXO41, FCER2, FCGRT, FHL1, FITM2, FKBP1A, FLNB, FRMD4A, FSTL1, GAL3ST4, GALNT6, GALT, GAMT, GATD1, GCOM1, GDPD1, GEMIN4, GFI1B, GFRA2, GIPC3, GNAI1, GNAZ, GNG11, GNG3, GNG8, GNL3L, GOLGA7B, GP1BA, GP1BB, GP6, GPA33, GPC2, GPC3, GPR146, GRB10, GRIK5, GRIP1, GRK6, GSTM2, GTF3C4, GUCY1B1, H2BC11, H2BC12, HBG1, HCFC1R1, HDHD5, HDIP1, HECTD4, HEY2, HHEX, HILPDA, HIP1, HK1, HMGA1, HMGN3, HNRNPA0, HNRNPA1, HPGD, HRK, HSF2, HYKK, ICOSLG, ID3, IDUA, IFT20, IFT57, IGF2BP3, IGFBP2, IGSF9B, IKZF2, IL11RA, IL23A, IL36A, INPP5E, INSR, INTS9, IP6K2, IRAK1BP1, IRS1, IRS2, ITGA2B, ITGB3, ITM2A, JUP, KANSL1L, KAT2A, KBTBD6, KBTBD7, KCNG3, KCNMB4, KCTD3, KDM5D, KHDRBS3, KIF3C, KLHDC2, KLHL3, KPTN, LAMTOR3, LDB2, LGALSL, LIMS2, LIPH, LOC124903372, LRCH1, LRP5, LRP6, LRRC1, LRRC14, LRRC2, LRRC32, LRRC37B, LRRN3, LSM7, LSP1, LTA, LTBP1, LTBP3, LTV1, LY6G6F, LYPLAL1, LYRM4, MAGED4, MAGEH1, MAGI3, MAML3, MAN1C1, MAN2C1, MAP10, MAP2, MAP3K7CL, MAP4K2, MAP4K4, MAPK10, MARCHF3, MARCKS, MAST4, MAZ, MBOAT2, MCC, MDM4, ME3, MED30, MEIS1, MEST, MEX3B, MFAP3L, MFGE8, MIOS, MLXIP, MMD, MMRN1, MOB1B, MPIG6B, MPL, MPO, MPPED2, MRC2, MREG, MRM3, MRPL13, MRPL21, MRPS12, MRPS16, MRPS35, MSI2, MTA1, MTA3, MTHFD1L, MTHFD2L, MTSS1, MTSS2, MTX1, MXI1, MYADM, MYC, MYCT1, MYL9, MYLK, MYO1B, MZF1, N4BP2, NDNF, NDUFA11, NDUFV1, NECAP1, NEDD4, NEIL1, NET1, NFKBIB, NIBAN3, NLE1, NLRP14, NME4, NMT2, NOG, NOP10, NOP16, NOS3, NPAS2, NRBP2, NREP, NRGN, NRROS, NSUN7, NTPCR, NUDT14, NUP35, NUP62CL, NUTF2, OCIAD2, OLFM2, OR2W3, OR3A1, ORMDL3, OSBP2, P2RX1, P2RY12, PARD3, PARVB, PATZ1, PBLD, PBX1, PBXIP1, PCDH9, PCMTD2, PCSK5, PCSK6, PCYT1B, PDCD2L, PDCD5, PDE5A, PDE6G, PDE7B, PDE9A, PDK2, PDLIM1, PEAR1, PEG10, PELI2, PELO, PES1, PF4, PF4V1, PGA3, PGAP2, PGGHG, PGM2L1, PHC1, PIH1D1, PIK3C2B, PIK3CA, PIK3R6, PINLYP, PITPNM2, PKHD1L1, PKN1, PKP2, PLAG1, PLCG1, PLCL1, PLEC, PLEKHA5, PLLP, PLXDC1, PNPLA7, POLD2, PPBP, PPFIBP1, PPOX, PPP5C, PPT2, PPTC7, PRDX5, PRKAR1B, PRKAR2B, PRKCG, PRL, PRMT1, PRMT7, PROSER2, PRRC1, PRSS2, PTAR1, PTCHD1, PTGFRN, PTGIR, PTGS1, PTK7, PTPRK, PVALB, PWP1, PWWP3A, PXDN, QSOX2, QTRT1, R3HDM4, RAB11A, RAB15, RAB25, RAB30, RAI1, RANBP10, RAPGEF5, RASSF6, RBMS1, RBMS3, RCN3, RFNG, RGS18, RHOBTB1, RHPN1, RIMKLB, RIOX2, RNF122, RNF141, ROBO1, ROR1, RP9, RPIA, RPL13, RPL32, RPS24, RPS4Y1, RPUSD4, RRAGB, RUNDC3A, SAMD10, SAP25, SARDH, SBK1, SCAI, SCN3A, SDR39U1, SELENON, SELP, SEMA3A, SEPHS1, SEPTIN1, SESN1, SETMAR, SGF29, SGK1, SGSM2, SGSM3, SH3BGRL2, SH3BP4, SIAE, SIAH3, SLC16A10, SLC17A9, SLC18A2, SLC22A23, SLC40A1, SLC44A5, SLC48A1, SLC6A4, SLC7A3, SLC7A6, SLC9A7, SLFN14, SMAD1, SMARCE1, SMIM5, SMIM8, SNRNP70, SNRPC, SNX22, SNX29, SOAT2, SORBS3, SOX4, SPACA9, SPARC, SPATA2, SPDYC, SPRY1, SPTBN1, SPX, SRF, SRGAP3, SRSF6, SSBP2, SSTR3, ST6GAL2, ST6GALNAC1, STK35, STMN1, STMN3, STON2, SUSD4, SV2A, SYNGAP1, TADA1, TAGLN2, TAL1, TANC2, TAPT1, TBC1D1, TBC1D25, TCF7, TCF7L2, TECPR1, TENM1, TEPSIN, TET1, TFAM, THAP9, THTPA, TIAM1, TIE1, TIGD1, TIPE1, TKT, TLE2, TMEM40, TMEM43, TMEM63B, TMEM86A, TMIGD2, TMX2, TNFRSF10D, TNFRSF25, TOX, TOX2, TP53INP1, TPM1, TPM2, TPPP3, TPRG1, TRAF4, TRAK1, TRAM1L1, TRAPPC14, TREML1, TRIAP1, TRIB2, TRIM32, TRIM40, TRMT1, TSC22D1, TSFM, TSPAN13, TSPAN2, TSPAN6, TSPYL5, TTC28, TTC7A, TUBA1A, TUBA8, TUBB1, UBALD2, UBE2G2, UBE2V1, ULK2, ULK3, UNC119, URB2, UTY, VAMP1, VAMP2, VANGL1, VCL, WASF1, WDFY2, WDR49, WDR86, WIPI2, XYLB, YARS1, YBX3, YJU2, YOD1, ZAP70, ZBED3, ZC4H2, ZDHHC15, ZDHHC23, ZDHHC9, ZFP36L1, ZFY, ZMAT3, ZNF135, ZNF154, ZNF18, ZNF215, ZNF229, ZNF256, ZNF304, ZNF345, ZNF358, ZNF362, ZNF418, ZNF428, ZNF462, ZNF507, ZNF512B, ZNF518B, ZNF529, ZNF543, ZNF580, ZNF586, ZNF605, ZNF608, ZNF703, ZNF704, ZNF706, ZNF711, ZNF726, ZNF738, ZNF776, ZNF789, ZNF8, ZNF827, ZNF84, ZNF862, ZNF865, ZNRF1, ZSCAN2, ZSCAN30, ZSWIM1

Column: 41435_2025_324_MOESM2_ESM.xlsx-Cluster_A-SYMBOL
Genes (733): ABHD10, ABLIM3, ACOT1, ACTR1B, ACVR2B, ADA, ADAM23, ADAMTS10, ADAMTS6, ADARB2, ADGRA2, ADGRA3, ADGRL1, ADSL, AEBP1, AFF2, AGER, AIF1, ALG10, ALG10B, ALOX12, ALS2CL, AMT, ANAPC15, ANGPT1, ANKS6, ANO8, AP1M1, AP2S1, APBA3, APBB2, APPL2, AQP10, ARHGAP32, ARHGAP4, ARHGAP42, ARHGAP6, ARHGEF5, ARMC2, ARMH1, ARRDC4, ASAP2, ASIC1, ASXL1, ATAD3C, ATF7IP2, ATG14, ATG9A, ATP6V1G2, ATXN7L2, ATXN7L3B, AUTS2, AXIN2, B9D2, BACC1, BAG4, BARD1, BCL7A, BCL9, BDH2, BEND5, BEX3, BLCAP, BMP3, BMP6, BOD1, BPHL, BSDC1, BTBD3, BYSL, BZW2, C1QTNF6, C1orf198, C20orf96, C22orf39, C3orf52, C5orf24, CA11, CA2, CABIN1, CACHD1, CALCRL, CALD1, CALHM5, CALM3, CAMK1D, CAMK4, CAMSAP2, CAPN5, CARMIL1, CARMIL2, CASTOR2, CAV2, CAVIN2, CCDC191, CCNI, CCS, CD248, CD34, CD37, CD40LG, CD7, CDC42, CDCA7, CDCA7L, CDIP1, CDK6, CELSR2, CENPH, CENPT, CEP112, CEP135, CERS4, CES4A, CFAP20, CHCHD5, CHD3, CHD7, CHI3L2, CHML, CHRM4, CLDN1, CLEC1B, CLIP3, CLMB, CLTB, CLU, CMTM5, CNOT8, CNPPD1, COL6A3, COQ8A, CORO2B, CPXM1, CRIM1, CSGALNACT1, CSGALNACT2, CTDSPL, CTSG, CTTN, CUL9, CWC15, CYB5R3, CYP2C8, CYP2R1, DACH1, DACT1, DAGLB, DAZ2, DCAF4, DCBLD2, DCHS1, DDR1, DDX39A, DDX3Y, DEFA1B, DENR, DGCR6L, DHRS3, DHX35, DIRAS1, DIS3L2, DLG4, DNM3, DNMT3A, DOCK7, DPF3, DPM3, DPPA4, DRC5, DSC2, DTX1, DTX4, DUS3L, DVL2, DZIP3, EAPP, EBF1, EBLN2, EDN1, EEF1B2, EFCAB5, EFHC2, EFNA1, EGF, EIF1AY, ELOB, ELOVL7, EMC8, ENAH, ENKUR, ENPP2, EPB41L2, EPHB6, EPPK1, ERI3, ERVH48-1, ESAM, ESD, ETAA1, EVL, EXO5, EXOSC7, F13A1, FADS3, FAHD2A, FAM117B, FAM13A, FAM156B, FAM174C, FAM53C, FANCC, FAXDC2, FBLN2, FBXO41, FCER2, FCGRT, FHL1, FITM2, FKBP1A, FLNB, FRMD4A, FSTL1, GAL3ST4, GALNT6, GALT, GAMT, GATD1, GCOM1, GDPD1, GEMIN4, GFI1B, GFRA2, GIPC3, GNAI1, GNAZ, GNG11, GNG3, GNG8, GNL3L, GOLGA7B, GP1BA, GP1BB, GP6, GPA33, GPC2, GPC3, GPR146, GRB10, GRIK5, GRIP1, GRK6, GSTM2, GTF3C4, GUCY1B1, H2BC11, H2BC12, HBG1, HCFC1R1, HDHD5, HDIP1, HECTD4, HEY2, HHEX, HILPDA, HIP1, HK1, HMGA1, HMGN3, HNRNPA0, HNRNPA1, HPGD, HRK, HSF2, HYKK, ICOSLG, ID3, IDUA, IFT20, IFT57, IGF2BP3, IGFBP2, IGSF9B, IKZF2, IL11RA, IL23A, IL36A, INPP5E, INSR, INTS9, IP6K2, IRAK1BP1, IRS1, IRS2, ITGA2B, ITGB3, ITM2A, JUP, KANSL1L, KAT2A, KBTBD6, KBTBD7, KCNG3, KCNMB4, KCTD3, KDM5D, KHDRBS3, KIF3C, KLHDC2, KLHL3, KPTN, LAMTOR3, LDB2, LGALSL, LIMS2, LIPH, LRCH1, LRP5, LRP6, LRRC1, LRRC14, LRRC2, LRRC32, LRRC37B, LRRN3, LSM7, LSP1, LTA, LTBP1, LTBP3, LTV1, LY6G6F, LYPLAL1, LYRM4, MAGED4, MAGEH1, MAGI3, MAML3, MAN1C1, MAN2C1, MAP10, MAP2, MAP3K7CL, MAP4K2, MAP4K4, MAPK10, MARCHF3, MARCKS, MAST4, MAZ, MBOAT2, MCC, MDM4, ME3, MED30, MEIS1, MEST, MEX3B, MFAP3L, MFGE8, MIOS, MLXIP, MMD, MMRN1, MOB1B, MPIG6B, MPL, MPO, MPPED2, MRC2, MREG, MRM3, MRPL13, MRPL21, MRPS12, MRPS16, MRPS35, MSI2, MTA1, MTA3, MTHFD1L, MTHFD2L, MTSS1, MTSS2, MTX1, MXI1, MYADM, MYC, MYCT1, MYL9, MYLK, MYO1B, MZF1, N4BP2, NDNF, NDUFA11, NDUFV1, NECAP1, NEDD4, NEIL1, NET1, NFKBIB, NIBAN3, NLE1, NLRP14, NME4, NMT2, NOG, NOP10, NOP16, NOS3, NPAS2, NRBP2, NREP, NRGN, NRROS, NSUN7, NTPCR, NUDT14, NUP35, NUP62CL, NUTF2, OCIAD2, OLFM2, OR2W3, OR3A1, ORMDL3, OSBP2, P2RX1, P2RY12, PARD3, PARVB, PATZ1, PBLD, PBX1, PBXIP1, PCDH9, PCMTD2, PCSK5, PCSK6, PCYT1B, PDCD2L, PDCD5, PDE5A, PDE6G, PDE7B, PDE9A, PDK2, PDLIM1, PEAR1, PEG10, PELI2, PELO, PES1, PF4, PF4V1, PGA3, PGAP2, PGGHG, PGM2L1, PHC1, PIH1D1, PIK3C2B, PIK3CA, PIK3R6, PINLYP, PITPNM2, PKHD1L1, PKN1, PKP2, PLAG1, PLCG1, PLCL1, PLEC, PLEKHA5, PLLP, PLXDC1, PNPLA7, POLD2, PPBP, PPFIBP1, PPOX, PPP5C, PPT2, PPTC7, PRDX5, PRKAR1B, PRKAR2B, PRKCG, PRL, PRMT1, PRMT7, PROSER2, PRRC1, PRSS2, PTAR1, PTCHD1, PTGFRN, PTGIR, PTGS1, PTK7, PTPRK, PVALB, PWP1, PWWP3A, PXDN, QSOX2, QTRT1, R3HDM4, RAB11A, RAB15, RAB25, RAB30, RAI1, RANBP10, RAPGEF5, RASSF6, RBMS1, RBMS3, RCN3, RFNG, RGS18, RHOBTB1, RHPN1, RIMKLB, RIOX2, RNF122, RNF141, ROBO1, ROR1, RP9, RPIA, RPL13, RPL32, RPS24, RPS4Y1, RPUSD4, RRAGB, RUNDC3A, SAMD10, SAP25, SARDH, SBK1, SCAI, SCN3A, SDR39U1, SELENON, SELP, SEMA3A, SEPHS1, SEPTIN1, SESN1, SETMAR, SGF29, SGK1, SGSM2, SGSM3, SH3BGRL2, SH3BP4, SIAE, SIAH3, SLC16A10, SLC17A9, SLC18A2, SLC22A23, SLC40A1, SLC44A5, SLC48A1, SLC6A4, SLC7A3, SLC7A6, SLC9A7, SLFN14, SMAD1, SMARCE1, SMIM5, SMIM8, SNRNP70, SNRPC, SNX22, SNX29, SOAT2, SORBS3, SOX4, SPACA9, SPARC, SPATA2, SPDYC, SPRY1, SPTBN1, SPX, SRF, SRGAP3, SRSF6, SSBP2, SSTR3, ST6GAL2, ST6GALNAC1, STK35, STMN1, STMN3, STON2, SUSD4, SV2A, SYNGAP1, TADA1, TAGLN2, TAL1, TANC2, TAPT1, TBC1D1, TBC1D25, TCF7, TCF7L2, TECPR1, TENM1, TEPSIN, TET1, TFAM, THAP9, THTPA, TIAM1, TIE1, TIGD1, TIPE1, TKT, TLE2, TMEM40, TMEM43, TMEM63B, TMEM86A, TMIGD2, TMX2, TNFRSF10D, TNFRSF25, TOX, TOX2, TP53INP1, TPM1, TPM2, TPPP3, TPRG1, TRAF4, TRAK1, TRAM1L1, TRAPPC14, TREML1, TRIAP1, TRIB2, TRIM32, TRIM40, TRMT1, TSC22D1, TSFM, TSPAN13, TSPAN2, TSPAN6, TSPYL5, TTC28, TTC7A, TUBA1A, TUBA8, TUBB1, UBALD2, UBE2G2, UBE2V1, ULK2, ULK3, UNC119, URB2, UTY, VAMP1, VAMP2, VANGL1, VCL, WASF1, WDFY2, WDR49, WDR86, WIPI2, XYLB, YARS1, YBX3, YJU2, YOD1, ZAP70, ZBED3, ZC4H2, ZDHHC15, ZDHHC23, ZDHHC9, ZFP36L1, ZFY, ZMAT3, ZNF135, ZNF154, ZNF18, ZNF215, ZNF229, ZNF256, ZNF304, ZNF345, ZNF358, ZNF362, ZNF418, ZNF428, ZNF462, ZNF507, ZNF512B, ZNF518B, ZNF529, ZNF543, ZNF580, ZNF586, ZNF605, ZNF608, ZNF703, ZNF704, ZNF706, ZNF711, ZNF726, ZNF738, ZNF776, ZNF789, ZNF8, ZNF827, ZNF84, ZNF862, ZNF865, ZNRF1, ZSCAN2, ZSCAN30, ZSWIM1

Column: 41435_2025_324_MOESM2_ESM.xlsx-Cluster_B-ENSEMBL; 41435_2025_324_MOESM2_ESM.xlsx-Cluster_B-SYMBOL
Genes (419): ABHD17A, ACTMAP, ACY3, ADARB1, ADCY7, ADGRG1, ADGRG5, AFF3, AGPAT1, AHCY, AHDC1, AHNAK, AIG1, ALAD, ALG3, ALOX5, AP1G2, APRT, AQP3, ARHGAP1, ARHGAP9, ARHGEF1, ARHGEF18, ARHGEF9, ARPC3, ARRB1, ATAT1, ATF7, ATP10A, ATP1B3, ATP5F1D, B4GALT6, B9D1, BAG6, BAIAP3, BANF1, BBLN, BCAS3, BCAT2, BCL11A, BICRA, BIN1, BOP1, BSCL2, BTD, C11orf24, CA5B, CAD, CAMTA2, CAPZB, CBFA2T2, CCDC124, CCDC171, CCDC92, CCND2, CD160, CD19, CD320, CD52, CD81, CDIN1, CDK10, CDK2AP2, CENPN, CFL1, CHID1, CIDEB, CITED2, CLSTN3, CMTM7, CNPY3, COPE, COQ4, COX5A, COX6B1, CPSF1, CREB3L2, CRIP1, CRIP2, CRIP3, CRTC1, CSNK2B, CSRP1, CSTPP1, CTDNEP1, CUL7, CUTA, CYB5A, DELE1, DENND1C, DGAT1, DGKZ, DNAJC4, DOP1B, DPP4, DRAP1, DSC1, DSP, DUSP22, DYNLRB1, DYRK1B, EDF1, EHD3, EIF4EBP2, EIF6, ENO3, ENPP5, ERCC1, ERCC2, ERGIC3, EXOC7, EXTL2, F8A2, FAM168A, FAM193B, FAM78A, FBXW8, FCGBP, FCHO1, FCRL6, FCRLA, FFAR4, FIBP, FLAD1, FMNL3, FOXO4, FUZ, FXN, FXYD5, GALNT10, GALNT12, GATA3, GDPD3, GIT1, GLIPR1, GMPPA, GNG7, GNPTG, GPAA1, GPS1, GPSM3, GSE1, GSTP1, GYS1, H2AB1, H2AC15, H2AX, HCFC1, HCST, HDAC10, HDAC6, HDAC9, HERPUD1, HEXD, HLA-DOB, ICAM3, IDH3G, IFFO1, IL17RA, IL2RG, INF2, ISM1, JAM2, JMJD8, KCNH8, KCNQ1, KCNQ5, KLK1, KLRG1, KRT72, KRTCAP2, KXD1, LARGE2, LAT, LCN8, LGALS9C, LIN37, LMF1, LMO7, LPAR5, LPCAT4, LRRFIP1, LY6G5C, MACF1, MAF1, MAGED1, MAP2K2, MAP4, MAP4K1, MBD6, MCRS1, MEN1, MGST1, MICAL1, MIF, MIIP, MOB3A, MOSPD3, MPDU1, MPRIP, MPV17, MRI1, MSRA, MT1X, MYH9, NAA80, NAXE, NCR3, NDRG2, NDUFA2, NDUFA3, NEK8, NEURL4, NFIC, NISCH, NOL12, NOL4L, NOSIP, NPM3, NRM, NSMCE1, NUDT17, ODF2, OGG1, OSR2, PABPC1L, PACS2, PAFAH1B3, PARP16, PARVG, PAX5, PAXX, PCBD1, PCED1A, PDP1, PEAK1, PEMT, PFN1, PGLS, PHB1, PHB2, PIEZO1, PIGQ, PLA2G6, PLCB2, PLD4, PLP2, PLPP5, PLSCR3, PLXNA3, PMFBP1, PNOC, POLD4, POLR1D, POLR2L, POLR3D, POMT2, PON2, PPDPF, PPM1G, PPP1CA, PPP1R13L, PPP2R5D, PRAF2, PRELID1, PRKCB, PRKCZ, PRR14, PRRC2A, PSME1, PSMG4, PTPN18, PTRHD1, PXK, PXMP2, R3HDM1, RAB11B, RAB4B, RABIF, RAC2, RAD23A, RAD9A, RALGPS1, RASSF1, RBFA, RBM14, RBM4B, RBPMS, RBPMS2, RERE, RFX1, RFX3, RHOA, RIN3, RING1, RND1, RNF144A, RNF44, RNFT2, RRAS, RSU1, S100A10, SCAMP2, SCML4, SCT, SEC11C, SEMA4F, SEPTIN11, SEPTIN6, SETBP1, SF3B4, SH3GLB2, SH3KBP1, SHARPIN, SIDT2, SIGIRR, SIGLEC7, SIPA1L3, SIRPG, SIRT2, SLC25A1, SLC25A35, SLC25A38, SLC25A43, SLC2A1, SLC2A4RG, SLC38A11, SLC44A2, SLC50A1, SLC6A16, SLC75A1, SMARCA4, SNRPA, SORD, SPIN2B, SRM, SSBP4, ST3GAL3, STARD9, STIM1, STK11IP, STK25, STK36, STN1, STUB1, STX2, SYNE3, SYTL1, TACR1, TAF6, TAFAZZIN, TBC1D10C, TBC1D5, TCEA2, TCEA3, TCF3, TCTA, TCTN1, THAP1, THOC6, TLE1, TLE5, TMC8, TMEM143, TMEM160, TMEM161A, TMEM164, TMEM175, TMEM179B, TMEM229B, TMEM230, TMEM39B, TMEM63A, TMEM91, TNF, TPCN1, TPST2, TRAPPC1, TRAPPC9, TRERF1, TRIOBP, TSC2, TSC22D3, TSLIG3C, TSPAN18, TSPAN32, TTC24, TTLL1, TUBB4A, TYROBP, UBA1, UBALD1, UBE2D4, UBE2L3, UBL7, UCP2, UCP3, UNC13D, USP5, VAC14, VIPR1, VPREB3, WAS, WASF2, WDR83OS, WEE1, XRCC1, YIF1A, YIPF3, ZFAND2B, ZFHX3, ZFP64, ZMIZ2, ZMYND8, ZNF414, ZNF575, ZNF692, ZNF846, ZRANB3

Column: 41435_2025_324_MOESM2_ESM.xlsx-Cluster_C-ENSEMBL
Genes (745): ABCA3, ABCD2, ABHD2, ABL2, ACACB, ACAT1, ACO1, ACSF2, ACSL5, ACSL6, ACTN4, ACVR1C, ADAM12, ADAM28, ADCY9, ADHFE1, ADRB2, AFTPH, AGAP1, AGK, AIM2, AKAP5, AKAP7, AKR1B1, AKT3, ALDH1B1, AMIGO2, ANKEF1, ANKMY2, ANKRD42, ANKRD6, ANP32E, APOBEC3G, APOL1, APOL3, ARCN1, ARHGAP10, ARHGAP25, ARHGAP35, ARHGEF10, ARHGEF3, ARSG, ASPH, ATXN1, AURKB, AVPI1, B3GALT2, B3GAT1, BACE2, BAG2, BATF, BAZ1A, BCAS4, BCL2, BEX5, BHLHE41, BIVM, BLVRA, BMAL1, BMERB1, BMPR1A, BNC2, BPNT2, BTBD9, BTN3A3, BUB3, C12orf42, C1orf21, C21orf91, C6orf47, CACNA1F, CACNA1I, CACNA2D2, CADM1, CAMK2N1, CANX, CAPN7, CAPS2, CASP1, CAST, CAV1, CBX5, CCDC47, CCNH, CCR2, CCR5, CCR6, CD164, CD274, CD300A, CD48, CD70, CD80, CD84, CD8A, CDADC1, CDC42SE2, CDC50B, CDC6, CDH2, CDKN2A, CDNF, CDYL2, CFAP36, CFAP70, CFLAR, CGAS, CHAD, CHN1, CHN2, CHORDC1, CIB1, CLDND1, CLEC4C, CLIC2, CLIC5, CLIP4, CMAS, CMC2, CMKLR1, COBLL1, COCH, COL4A3, COLQ, COPA, COX14, CPQ, CREBL2, CRYBG1, CT45A1, CTLA4, CUL1, CXCR3, CYB561, CYB5B, CYB5R2, CYP4V2, DBR1, DCBLD1, DCUN1D4, DDX23, DDX50, DEGS1, DENND10, DENND6A, DERL1, DERL3, DHRS7, DKK3, DLG3, DNAAF2, DNAJA4, DNAJC1, DNAJC5B, DNASE2, DNHD1, DOCK3, DOCK4, DPP8, DPY19L1, DTD1, DTHD1, DTL, DUSP16, DUX4, DYNC1H1, DYNC2H1, EBF4, EBI3, ECI2, ECPAS, EFCAB10, EFCAB14, EFHD1, EIF2S1, EIF4E3, ELAPOR1, ELOVL1, ELOVL6, EMB, EML5, EML6, ENO2, ENPP3, ENTPD7, EOGT, EOMES, EPB41L4A, EPHB1, EPS15, ERLIN1, ERN1, ERO1A, ERRFI1, ETNK2, ETV3, EVA1C, EVC, EVI2B, FA2H, FAM13B, FAM169A, FAM177A1, FAM241B, FAM43A, FAM53B, FANCA, FANCI, FANCL, FAS, FASLG, FBXW11, FBXW7, FCHSD1, FGF9, FGFR1, FKBP11, FKBP5, FLNA, FLT3, FNBP1, FNDC3B, FRMPD3, FUBP3, FUS, FXR2, FYN, FZD3, GALM, GALNT11, GAR1, GATA2, GATM, GBP1, GBP4, GBP5, GCC2, GCH1, GCLM, GCNT4, GCSAML, GDPD5, GFPT1, GFPT2, GGA2, GIN1, GIPR, GK5, GLB1L2, GLS, GMCL1, GNPDA2, GOLGA6A, GOLGA6B, GOLGA6C, GOLGA6L9, GOLGA8J, GON7, GPR137B, GPR15, GPR183, GPR52, GPRASP1, GPRC5D, GSPT1, GTF2A1, GYG1, GZMB, GZMK, HABP4, HAUS6, HAVCR1, HDX, HEATR9, HELQ, HERC5, HIPK3, HLA-DPB1, HLA-DQA2, HMGN4, HNRNPH3, HNRNPLL, HRH4, HSPA5, HSPA8, HSPD1, HTR6, IDE, IDH3A, IDS, IFI27L2, IFNG, IGIP, IL10, IL10RA, IL12A, IL12RB2, IL15RA, IL18BP, IL18R1, IL18RAP, IL20RB, IL2RA, IL7, IMPA1, INPP5F, IRF4, ITGB8, ITK, JADE2, JADE3, JAKMIP1, JCHAIN, KAT2B, KCNG1, KCNK10, KCNN4, KDELR2, KEAP1, KICS2, KIF11, KIF13B, KIF19, KIF1B, KIF21A, KIF5C, KIFBP, KIFC1, KLF12, KLF9, KLHDC1, KLRB1, KLRC1, KLRC2, KLRD1, KLRK1, KRIT1, KRT6C, L3MBTL4, LAG3, LARGE1, LCORL, LDHA, LGR6, LHFPL6, LMAN1, LMAN2, LMBR1, LMTK3, LPGAT1, LRIF1, LRIG1, LRIG2, LRRCC1, LSR, LTK, LYAR, LYRM1, MAF, MAP3K4, MAP3K5, MAP7D2, MAPRE3, MATN4, MB21D2, MCF2L2, MCOLN2, ME1, MECP2, MED20, MED8, MELK, MESD, MGAT2, MIA3, MICA, MID2, MKI67, MMP28, MOCS2, MPHOSPH8, MRPS7, MT1E, MT1F, MTFP1, MTHFD2, MTMR2, MXRA7, MYBL1, MYL12A, MYO1D, MYO5A, MYO6, NAB1, NANOG, NBPF3, NDUFB5, NECTIN3, NEFL, NEK4, NEK6, NEO1, NETO2, NF1, NFIA, NFU1, NFXL1, NKRF, NLRC5, NPAT, NPC1, NR3C2, NR4A2, NRCAM, NSG1, NT5DC1, NT5DC2, NUCKS1, NUDCD3, NUGGC, OGFOD1, OMA1, OR2AT4, OR2G6, OR2T11, OR2T2, OR2T3, OR2T34, OR2T35, OR52N4, OR5B21, ORC5, OSBPL3, OTUD7B, OTULIN, OVGP1, OXSR1, PAFAH1B1, PAM, PARM1, PARP4, PARP8, PATJ, PATL2, PBX3, PCBP4, PCLAF, PCNA, PCNX1, PCNX2, PCYOX1, PCYT1A, PDCD1, PDCD1LG2, PDCD4, PDE8A, PDGFRB, PDHX, PER3, PGAP1, PHACTR2, PHAX, PHEX, PHF20, PHTF1, PIK3CB, PIK3R1, PIP4K2C, PLAAT2, PLAAT3, PLAAT4, PLEKHG7, PLEKHH2, PLEKHO1, POC5, POFUT4, POGK, POGLUT3, POLR3K, PPARA, PPIL3, PPP2R2B, PPP2R5C, PPP3CC, PRDM1, PREB, PREPL, PRF1, PRKAG2, PRKCH, PRKN, PRKX, PROC, PRPS2, PRR5L, PSMG1, PTCD2, PTCH1, PTER, PTPN13, PTPN22, PTPRS, PURA, QNG1, QTMAN, RAB11FIP5, RAB27A, RAB29, RABGAP1L, RAD51B, RADX, RAP1A, RASGRF1, RBKS, RBL1, RBM11, RCBTB2, RDH10, RESF1, REV1, RGS9, RIC3, RNF168, RNF175, RORA, RORC, RPA2, RPS27L, RPS6KA6, RRM1, RSRC1, RTL6, RTN4IP1, RUNX2, RUNX3, SACK1D, SACM1L, SACS, SAMD12, SARM1, SARS1, SCAF11, SCAMP5, SCRN1, SDF2L1, SDHA, SDS, SEC23A, SEC24C, SEC24D, SEL1L, SEL1L3, SELENOM, SEMA3C, SENP6, SERPINB6, SERPINB9, SFMBT1, SGCB, SGK3, SGPP2, SHCBP1, SIGLEC6, SIK2, SIRT1, SIRT3, SLA, SLA2, SLAMF1, SLAMF6, SLAMF7, SLAMF8, SLC1A5, SLC20A1, SLC22A17, SLC25A4, SLC25A53, SLC26A11, SLC2A13, SLC35D2, SLC35F2, SLC39A14, SLC39A8, SLC41A2, SLC43A1, SLC4A5, SLC9B2, SLFN11, SLFN12L, SLFN13, SNED1, SNRNP48, SNX2, SOAT1, SORL1, SOX5, SP140, SPART, SPATS2, SPATS2L, SPCS2, SPEF2, SPG11, SPIN3, SPRR1A, SPRYD3, SPRYD7, SRGAP2B, SRI, SRP54, SRP68, SSR1, ST8SIA1, STAM2, STAT3, STAT4, STOM, STX1B, STX4, STX5, STYX, SUGCT, SURF4, SVIP, SYDE2, SYN3, SYNE1, SYNE2, SYT11, SYTL3, TAC4, TAF1, TAFA2, TAOK3, TARP, TARS1, TARS3, TBK1, TBX19, TBX21, TC2N, TCP11L1, TCTN2, TCTN3, TENT5C, TERF2, TGFBR3, THG1L, TIGIT, TIMD4, TIMMDC1, TIPARP, TJP3, TLCD3A, TLR3, TM4SF19, TMCO1, TMCO4, TMED2, TMED5, TMED6, TMED7-TICAM2, TMEM117, TMEM216, TMEM220, TMEM255A, TMEM45B, TMEM62, TMPO, TMPPE, TMTC2, TNFRSF10B, TNFRSF13B, TNFRSF9, TNFSF8, TNFSF9, TPM4, TRAF1, TRIM35, TRIM4, TRIM51, TRIM69, TRIM73, TRPC1, TSHZ2, TSPYL2, TTC1, TTC12, TTC19, TTC39C, TTYH2, TUBD1, TUFT1, TWSG1, TXLNG, TXNDC12, TXNDC5, UBXN10, UEVLD, UGP2, UGT8, URI1, USP34, USP37, USP46, VCP, VPS26C, VPS53, VRK2, WAPL, WDR5B, WDR76, WIPF1, WSB1, XBP1, XCR1, XRN1, YIPF4, YWHAG, ZBTB16, ZBTB32, ZBTB38, ZBTB4, ZC3H6, ZFAT, ZKSCAN5, ZMAT4, ZNF184, ZNF251, ZNF257, ZNF432, ZNF483, ZNF532, ZNF540, ZNF584, ZNF619, ZNF620, ZNF780A, ZNF80, ZNF804A, ZNF99, ZRSR2, ZSWIM5, ZWILCH, ZYG11A
